Gene lists read by software from the paper's tables and supplementary files (Rummagene). Names were converted to human gene symbols, whatever the organism studied; row order is not kept.

Genes (8): CYP17A1 CYP19A1 ESR1 ESR2 HSD17B1 HSD17B2 HSD17B4 PGR
Column: 1471-2350-12-78.nxml--Gene
Caption: further enrich the gene density, we used the Tagger program implemented in Haploview software [3**1**]  Characteristics of the selected sex-steroid synthesizing enzymes and receptorsCYP17A1CYP19A1HSD17B1HSD17B2HSD17B4ESR1ESR2PGR

Paper: PMC3125237
